Paper: PMC7335400
Source: Rummagene, which extracts columns of genes from supplementary tables. Genes are given as human symbols even where the study used another organism, and not in the table's order.

Column: BMRI2020-4830847.nxml--mRNA
Caption: ****  Top 10 upregulated and downregulated DEmRNAs in ccRCCGSG1L2PAEPCFHR5HPAPOA4RTL1CRPHHATLITIH1CYP2A6AQP2UMODTMEM207ELF5MUC15ATP12ASEMG2NPHS2SOSTPRR35
Genes (20): ATP12A, RTL1, CRP, ELF5, SEMG2, ITIH1, HP, UMOD, PAEP, SOST, HHATL, AQP2, NPHS2, MUC15, PRR35, CFHR5, APOA4, TMEM207, GSG1L2, CYP2A6
